Gene lists read by software from the paper's tables and supplementary files (Rummagene). Names were converted to human gene symbols, whatever the organism studied; row order is not kept.

Genes (1490): A2M ABCA13 ABCA8 ABCC1 ABCC4 ABCD2 ABCG4 ABHD6 ABLIM1 ABTB3 ACADVL ACBD4 ACKR3 ACOX2 ACSL4 ACSS2 ACTG2 ACTR10 ACTR1B ACVR2B ADA ADAM15 ADAM33 ADAMTS12 ADAMTS17 ADAMTS18 ADAMTS3 ADAMTS6 ADAMTS9 ADAMTSL1 ADCY1 ADCYAP1R1 ADD3 ADGRA1 ADGRB1 ADGRB2 ADGRG1 AEBP1 AEN AFDN AFP AGAP2 AGO1 AGO2 AGPAT2 AGT AHR AHRR AHSG AJUBA AKAP13 ALB ALCAM ALDH1A1 ALDH1L1 ALDH3B1 ALDH9A1 ALDOC ALG9 ALOX15 ALS2CL AMBP AMIGO2 AMOT ANAPC16 ANKRD1 ANKRD10 ANKRD34B ANKRD9 ANOS1 ANXA2 ANXA6 AP1M2 AP2B1 AP3M1 APCDD1 APH1B APOA1 APOB APOE APOH APOL2 APOL4 APP AQP1 AQP4 ARAP1 ARHGAP18 ARHGAP26 ARHGAP29 ARHGAP31 ARHGDIG ARHGEF10 ARHGEF25 ARHGEF26 ARID1A ARL4D ARMC3 ARRDC3 ARRDC4 ARSI ASPH ASS1 ATG4D ATP1A2 ATP1B2 ATP6V1E2 ATP6V1G1 ATP7B ATRAID B2M B3GALNT1 B3GAT2 B3GNT9 B4GALNT3 B4GALT1 BAALC BACE2 BAG1 BAG5 BAIAP2 BAMBI BBOX1 BCAM BCAN BCLAF1 BEND4 BEND5 BEST1 BFSP1 BGN BHLHE22 BHLHE41 BMP2 BMP3 BMP5 BMP6 BMP7 BRAF BRD1 BRMS1L BRPF3 BST2 BTF3L4 C1QL1 C1QTNF6 C1R C1S C1orf115 C1orf50 C20orf96 C2orf92 C6orf141 CA12 CA2 CA4 CA8 CACFD1 CACHD1 CALM1 CAPG CAPSL CARS2 CASQ1 CASZ1 CATIP CBARP CBX3 CBY2 CCAR1 CCDC112 CCDC184 CCDC80 CCDC88C CCN1 CCNJ CCNT2 CCSER1 CD200 CD248 CD44 CD59 CD81 CD9 CD99 CDC20B CDC42 CDC42BPG CDC42EP1 CDC42EP5 CDH1 CDH11 CDH12 CDH17 CDH20 CDH8 CDK18 CDON CDS1 CEBPD CECR2 CELSR1 CEP15 CEP41 CEP57 CES3 CFAP44 CFAP45 CFAP52 CFAP90 CFH CGNL1 CHAC1 CHD1 CHD5 CHORDC1 CHPF CHST15 CHST2 CHST3 CHST7 CIB2 CIMAP1B CIMAP3 CLCN4 CLDN6 CLK1 CLK4 CLMP CLU CLXN CLYBL CMKLR2 CMPK2 CNN1 CNOT4 CNOT6 CNTN2 CNTN3 CNTN5 COG7 COL15A1 COL16A1 COL18A1 COL1A1 COL1A2 COL21A1 COL23A1 COL26A1 COL2A1 COL3A1 COL4A1 COL4A5 COL5A1 COL5A2 COL5A3 COL6A2 COL6A3 COL8A2 COL9A2 COL9A3 COLEC12 COLGALT2 COPS3 CORO2B CORO6 CP CPNE4 CPXM2 CRCP CREG1 CRISPLD2 CRLF1 CRTAC1 CRTAP CRYAB CSMD3 CSNK2A2 CSPG5 CSRP1 CTBS CTDSP1 CTNNA1 CTNNBIP1 CTSC CTSH CTSV CTXND1 CUX2 CXCL12 CXCR4 CXXC5 CYBRD1 CYFIP1 CYGB CYP1A1 CYP20A1 CYP26A1 CYP26C1 CYP27A1 CYRIB CYSTM1 D2HGDH DAAM2 DAG1 DAW1 DBN1 DCAF4 DCC DCN DCT DDN DDR2 DDX39B DEAF1 DEGS1 DGCR6 DHRS3 DHX57 DIAPH2 DICER1 DIPK1C DIPK2A DISC1 DKK3 DLC1 DLGAP3 DLL1 DLL3 DMKN DMRT3 DMRTA2 DNAJB1 DNAJC1 DNAJC3 DNASE2 DNM1L DOC2B DOCK11 DOCK6 DPF2 DPP4 DPP7 DRC1 DRC7 DRG1 DSE DSTYK DUSP1 DUSP16 DUSP9 DYNC1LI1 DYNLL2 DYRK1B DZIP1 EBF1 EBF2 ECM2 EEPD1 EFCC1 EFEMP1 EFHC2 EFNA1 EFR3B EGF EGFL6 EGFL7 EGFLAM EGFR EID1 EIF1B ELF4 ELFN1 ELMOD1 EMC2 EMILIN1 EMILIN2 EMILIN3 EML3 EMP3 ENHO ENPP5 ENY2 EOMES EPAS1 EPC2 EPCAM EPCIP EPDR1 EPHA1 EPHA10 EPHX1 EPS15L1 ERBB4 ERFE ERLIN2 ESPN ESR2 ETFB ETNPPL ETS2 ETV1 EXOC5 EYA1 EYA4 EZR F11R F2 F3 FAAH2 FAM107A FAM114A1 FAM163B FAM167A FAM181B FAM221A FAM222A FAM222B FAM227A FAM229B FAM241B FAM3C FANK1 FAP FASN FAXDC2 FBLN2 FBLN5 FBN2 FBRSL1 FBXW7 FERRY3 FEZF2 FGD6 FGF1 FGF13 FGF17 FIBCD1 FILIP1L FJX1 FKBP10 FKBP11 FKBP9 FLNB FMOD FN1 FNIP2 FNTA FOLH1 FOLR1 FOS FOSB FOXB1 FOXC1 FOXD2 FOXF2 FOXJ1 FRAS1 FREM1 FRMD3 FRZB FST FSTL1 FUOM FUT1 FXR2 FXYD5 FYB2 FZD6 FZD7 GABBR2 GABRA4 GABRB3 GADD45B GAL3ST4 GALNT13 GALNT14 GALNT17 GALNT5 GAS1 GAS2L1 GAS6 GAS7 GATA2 GATM GCNT1 GDAP2 GDF10 GDF15 GDF7 GDPD2 GFAP GJA1 GLB1L GLB1L3 GLG1 GLI2 GLIS3 GMPR GNG12 GNG7 GOLGA7 GPATCH2 GPC4 GPCPD1 GPER1 GPM6B GPNMB GPR50 GPRC5B GPRC5C GRAMD1B GRAMD2B GRB14 GRIK1 GRIK4 GRIN1 GRIN2A GSN GSX1 GULP1 H1-2 H2AC6 H4C15 HAGHL HAS2 HAS3 HBEGF HCN4 HDAC1 HDIP1 HEATR5A HEG1 HEPH HES4 HES5 HES6 HEY2 HHIP HHLA1 HIC2 HKDC1 HLA-A HLA-C HLA-E HMGN1 HNF4A HNMT HNRNPH2 HOPX HPCAL1 HPN HRH1 HRK HS3ST3A1 HS3ST3B1 HS3ST4 HS6ST1 HSD17B14 HSF4 HSPA1A HSPA1B HSPA6 HSPG2 HSPH1 HTATSF1 HTR7 HTRA1 ICAM5 ID1 ID2 ID3 IER3 IER5 IFI27L1 IFI27L2 IFI6 IFIT1 IFIT2 IFIT3 IFITM1 IFITM2 IFITM3 IGDCC3 IGF1R IGF2 IGFBP4 IGFBP5 IGFBP7 IGSF3 IGSF8 IHH IKZF1 IL17RC IL17RD IL1R1 IL33 IL6R IMPDH1 INA INHA INHBB INO80D INPP5D INPPL1 INSM1 IRAG1 IRF2BP2 IRS1 ISLR ISM2 ITGA5 ITGA6 ITGA8 ITGA9 ITGB4 ITGB7 ITIH2 ITM2B ITPKB ITPR1 ITPR2 ITPRID2 JAG1 JAK3 JARID2 JCAD KAZALD1 KCNB1 KCNG1 KCNIP3 KCNK1 KCNK12 KCNK6 KCNK9 KCNN1 KCNQ5 KCTD10 KCTD12 KDM3A KDM6B KDM7A KEAP1 KEL KHDRBS1 KHDRBS2 KIAA1958 KIF19 KIFC2 KIFC3 KIRREL3 KLF5 KLHDC10 KLHDC8B KLHL9 KMT2A KRABD4 KRT18 KRT19 L3HYPDH L3MBTL3 LAMA2 LAMA4 LAMA5 LAMB1 LAMB2 LAMC3 LASP1NB LAYN LBH LCOR LCP1 LDB1 LDHD LDLRAP1 LEF1 LEO1 LFNG LGALS3 LGALS3BP LGI1 LGI3 LGR6 LHFPL2 LHX2 LIMS2 LINGO3 LIPA LITAF LMNTD2 LMO1 LMO4 LMX1A LOXL1 LPCAT2 LPCAT4 LPIN2 LPL LRAT LRCH3 LRIG1 LRIG3 LRP1 LRP10 LRP2 LRP4 LRRC1 LRRC49 LRRC61 LRRC75A LRRFIP2 LRRN1 LRRN2 LRRN4 LRRTM1 LSM11 LTBP3 LTBP4 LUM LYN LYNX1 LYPD1 LYPD3 LZTS3 MAF MAFB MAFK MAGEL2 MAGT1 MAML1 MAN1C1 MANEAL MAP2 MAP3K19 MAP3K6 MAP4 MAP4K4 MAP6 MAP7D2 MAPK10 MAPK15 MAPK4 MAPK6 MAPK8 MARVELD2 MATK MATN2 MBD6 MBIP MBTD1 MCAM MCL1 MCTP1 MDFI MECOM MED17 MEGF10 MEGF6 MEIS1 MEOX1 MEP1A METTL14 MFAP4 MFAP5 MGAM MGMT MICAL2 MICALL2 MID1 MIDN MIF4GD MITF MKRN1 MLF1 MLLT10 MLXIP MLXIPL MME MMP11 MMP14 MMP17 MMP2 MMP28 MNX1 MPZL2 MRAP2 MRC2 MRPL42 MSN MSRA MSX1 MSX2 MT-CO2 MT3 MTCH2 MTF2 MTHFD2 MTX2 MUC3A MVP MXD1 MYH6 MYH7 MYL5 MYOF MYRF NAA16 NADK2 NAGLU NAGS NAP1L2 NAP1L3 NATD1 NAV2 NBPF14 NBPF26 NCDN NCKAP5 NCOA5 NCOR2 NDP NDRG2 NEFL NEFM NEIL1 NEK6 NEURL1 NEURL1B NEUROD1 NEUROD4 NEUROG1 NEUROG2 NFATC1 NFATC4 NFE2 NFE2L2 NFIB NFIL3 NFIX NFYC NGEF NHLH1 NHLRC2 NID2 NINJ1 NIPBL NKD1 NKX2-3 NLRP1 NMNAT2 NOD1 NOG NOP58 NOS2 NOTCH2 NOTUM NOVA2 NOXA1 NPAS2 NPAS4 NPC2 NPNT NPTX2 NPY1R NR2F1 NR2F2 NR3C2 NR4A1 NR5A1 NRBP2 NRN1 NSMF NT5C2 NTF3 NTM NTNG1 NTRK2 NTS NUDT18 NUDT4 NUFIP2 NWD1 OAF OBSCN OBSL1 ODF2L OLFML2A OLFML3 OLIG2 ONECUT2 OPRK1 OTP OTUD1 OTX1 P3H4 PACSIN1 PACSIN3 PAK6 PALD1 PALMD PAMR1 PAPSS2 PAQR8 PARD3B PARM1 PARP11 PARP12 PARP14 PAX6 PBX3 PC PCDH11X PCDH18 PCDH19 PCDH7 PCDH8 PCDHGA3 PCDHGC3 PCED1A PCED1B PCGF5 PCM1 PCOLCE2 PCP4 PDE2A PDGFRA PDGFRB PDIA5 PDLIM4 PDZRN3 PEA15 PEG3 PELI2 PER3 PGGHG PGM1 PGM5 PGPEP1 PHC2 PHF21B PHF3 PHYHIP PIM3 PIN4 PIP4K2A PIP4P2 PIP5K1B PITPNM3 PITX1 PITX2 PKP2 PLA2R1 PLAA PLAAT3 PLAC9 PLAGL1 PLCD3 PLCD4 PLEKHA4 PLEKHA8 PLEKHB1 PLEKHF1 PLEKHH1 PLEKHO1 PLG PLIN3 PLOD1 PLOD2 PLP1 PLPP2 PLPP3 PLPPR1 PLS3 PLTP PLXDC1 PLXND1 PMEL PNCK PNMA1 PNMA8B PODXL POFUT1 POGZ POLB POLR3G POPDC3 POSTN POU3F1 POU5F1 PPEF1 PPFIA4 PPFIBP2 PPIC PPIL4 PPP1R10 PPP1R12A PPP1R14A PPP2R5A PPP4R3A PRCP PRDM8 PRELP PRKCD PRKCQ PRKX PRND PRNP PROCR PROKR1 PROS1 PRPF38B PRPF39 PRR29 PRSS35 PRSS8 PRUNE2 PRX PSAP PSD4 PSMB8 PSMC1 PSMD6 PSPC1 PTBP3 PTDSS1 PTGDS PTGFRN PTGS1 PTK2B PTN PTPRK PTPRM PTPRT PXDC1 QPRT QTMAN R3HCC1L RAB11FIP4 RAB17 RAB21 RAB25 RAB26 RAB29 RAC3 RANBP10 RANBP2 RAP1GAP RAPGEF6 RARG RASAL1 RASD2 RASGEF1B RASGEF1C RASL10A RASL11B RASSF10 RASSF3 RASSF4 RASSF9 RAX RBAK RBKS RBM14 RBM18 RBM20 RBM27 RBM39 RBM47 RBM4B RBMS3 RDH10 RFLNA RGMA RGMB RGS11 RGS8 RHBDL3 RHOBTB1 RHOC RHOH RHOV RHPN2 RIC3 RIPK4 RIPOR1 RMND1 RMND5A RNF152 RNF187 RNF43 ROR1 RORB RPAP2 RPE65 RPH3A RPS27 RPS27L RPS6KB1 RRAGD RSBN1L RSPO1 RSPO2 RSPO3 RSRC2 RTL5 RUBCNL RUNX2 RXRA RYR1 RYR3 S100A14 S100A16 S100A4 S100B S1PR3 S1PR5 SAMD11 SAT1 SAXO6 SC5D SCARB1 SCARF2 SCD SCG3 SCN11A SCN3B SCN4B SCN9A SCNN1A SCUBE3 SDK2 SECISBP2 SEL1L3 SEMA3B SEMA6A SEMA6B SENP6 SENP7 SERINC5 SERPINA5 SERPIND1 SERPINE1 SERPINE2 SERTAD4 SERTM1 SF1 SFPQ SFRP2 SFXN5 SH2D3A SH3PXD2B SHANK3 SHC1 SHC4 SHFL SHISA2 SHISA3 SHISA6 SIAH1 SIM1 SIPA1L1 SKIDA1 SKIL SLC15A2 SLC15A3 SLC16A2 SLC17A8 SLC1A3 SLC1A4 SLC22A17 SLC24A1 SLC29A2 SLC2A10 SLC2A4 SLC30A1 SLC39A11 SLC39A5 SLC41A1 SLC4A11 SLC4A2 SLC4A4 SLC66A3 SLC6A11 SLC6A7 SLC7A2 SLC7A7 SLC7A8 SLC9A5 SLF2 SLFN11 SLIT2 SLIT3 SLITRK3 SLITRK4 SMAD4 SMAD7 SMARCA2 SMARCAD1 SMARCD1 SMARCE1 SMC3 SMDT1 SMG7 SMIM10L2B SMIM18 SMIM43 SMNDC1 SMOC2 SNAI2 SNN SNRNP70 SNTB1 SNX22 SOCS1 SORBS2 SORCS2 SORL1 SOS2 SOX11 SOX13 SOX9 SP5 SPAG6 SPAG8 SPARCL1 SPATA13 SPATA20 SPATS2 SPATS2L SPHK1 SPINT1 SPOCK2 SPTBN2 SPTBN5 SPTLC3 SPX SRD5A1 SREBF1 SREK1 SRGAP3 SRRM3 SRSF6 SRSF8 SRY SSBP3 SSC4D SSH3 SSPN SSTR2 SSTR3 ST7 ST8SIA5 STARD4 STAT3 STAT6 STC1 STIM1 STK17A STK24 STMN4 STOM STPG1 STRA6 STRN4 STUM STX2 STXBP4 SUGT1 SULF1 SUPT20H SUSD4 SUSD6 SVEP1 SVIL SVOP SYDE1 SYN2 SYNDIG1 SYNDIG1L SYNGR3 SYNPO SYNPR SYT12 TAGLN TAGLN3 TANC1 TBXA2R TC2N TCF12 TCF4 TCF7L1 TCF7L2 TCIRG1 TEF TEK TENT5B TESC TESMIN TET2 TET3 TF TFAP2C TFCP2 TFPI TGFBI TGFBR1 TGFBR2 THBS2 THEM4 TIA1 TIMP2 TIMP3 TIPE1 TKTL1 TLE3 TLE6 TLL2 TLN1 TLN2 TM4SF1 TMCC3 TMEFF2 TMEM121B TMEM131L TMEM179 TMEM198 TMEM229B TMEM45A TMEM51 TMEM63A TMEM64 TMT1B TNC TNFRSF10D TNFRSF11B TNFRSF12A TNFRSF19 TNFRSF1A TNFRSF1B TNKS TNMD TNNI1 TNPO1 TNR TNRC6C TNS1 TNS3 TPBG TPCN1 TPM2 TPST2 TRABD2B TRAF5 TRH TRIL TRIM22 TRIM25 TRIM45 TRIM47 TRIM65 TRIP10 TRIP6 TRPM3 TSKU TSPAN13 TSPAN19 TSPAN7 TSPAN9 TSPO TSPYL4 TSPYL5 TTR TTYH2 TTYH3 TUBA4A TUBB6 TUNAR TVP23A TXNIP TXNL1 TXNRD1 UBALD2 UBE2R2 UBN2 UBTF UBXN7 UHRF2 UIMC1 UNC13B UNC5B UNC5C UNC93B1 UPF3B USH1G USP2 UST UVSSA VAMP8 VASN VASP VAT1 VAV3 VEGFA VEZF1 VGLL4 VIL1 VIPR2 VOPP1 VPS50 VRTN VSTM2B VTN VWA1 VWA3A VWA5A WASF2 WDR38 WDR49 WFS1 WIF1 WLS WNT11 WNT3A WNT5A WNT7B WNT8B WWC1 XPNPEP1 XRN2 XYLT1 YAP1 YIPF4 YY1 ZBED11 ZBTB47 ZC4H2 ZCCHC12 ZCCHC24 ZFP36L2 ZFP37 ZIC2 ZIC5 ZMYND10 ZMYND8 ZNF10 ZNF100 ZNF107 ZNF117 ZNF121 ZNF154 ZNF195 ZNF197 ZNF217 ZNF260 ZNF268 ZNF292 ZNF300 ZNF326 ZNF33A ZNF33B ZNF385A ZNF420 ZNF431 ZNF449 ZNF467 ZNF503 ZNF516 ZNF536 ZNF562 ZNF585A ZNF594 ZNF605 ZNF610 ZNF618 ZNF644 ZNF664 ZNF703 ZNF711 ZNF766 ZNF787 ZNF821 ZNF84 ZNF844 ZNF85 ZNF93 ZNG1B ZNRF3 ZSCAN9 ZSWIM4 ZSWIM5
Column: 13229_2020_355_MOESM18_ESM.xlsx-Supplemental_Table_5-iPSC_Neurons_SHANK3
Caption: we collected loci from (i) five lists of de novo variants implicated in ASD [**5**]  Additional file 18: Table S5. Manually curated gene sets used to assess overlap with findings from the current study

Genes (1195): AADAT ABAT ABCA1 ABCA5 ABCC1 ABCC4 ABCC9 ABHD12 ABLIM2 ABTB2 ABTB3 ACBD7 ACKR3 ACOT2 ACTG1 ACTN1 ACVR1 ACVR2A ADAM22 ADAM33 ADAM9 ADAMTS1 ADAMTS10 ADAMTS19 ADAMTS6 ADAMTS7 ADAMTS9 ADGRA2 ADGRG6 ADGRV1 AFAP1L2 AFF3 AGO1 AHDC1 AK4 AKIRIN2 AKT3 ALDH1A2 ALX4 AMER1 AMFR AMIGO2 AMOTL1 AMPD2 ANGPTL1 ANK2 ANKEF1 ANKRD44 ANKRD6 ANKRD9 ANKS6 ANLN ANO4 ANO5 ANXA1 ANXA6 AP1B1 AP1S2 APBA3 APMAP APOL2 AR ARHGAP11A ARHGAP12 ARHGAP19 ARHGAP28 ARHGEF40 ARHGEF6 ARID3A ARL4A ARNT2 ARSJ ASAH1 ASB9 ASPNAT ATL1 ATL3 ATP2B1 ATP5ME ATP6V0E1 B2M B3GAT2 B3GLCT B4GALT4 BAALC BAMBI BAZ2B BCAR3 BCHE BCL11A BDNF BHLHE22 BICC1 BID BLMH BLTP3A BMAL2 BMI1 BMP2 BMP4 BNC2 BRAT1 BTG1 BTG2 C1GALT1 C1QTNF3 C1RL C1orf21 C1orf50 C2orf72 C5 C9orf72 CA11 CA2 CA8 CACHD1 CACNA1C CACNA1G CACNA1H CACNA2D3 CAD CADM3 CADM4 CALCB CALD1 CAMK1 CAMK2D CAMK4 CAMKK1 CAMKV CAPN15 CAPN6 CARD10 CASP7 CBFA2T2 CBX1 CCBE1 CCDC160 CCDC50 CCDC71L CCDC85B CCDC9 CCL2 CCN2 CCND1 CCPG1 CD151 CD164 CD47 CD74 CD81 CD83 CDC42BPB CDCA7 CDH11 CDH2 CDH3 CDH7 CDKN1A CDKN1C CDON CDS2 CELF2 CELF5 CELSR2 CEMIP2 CEP170B CEP55 CERKL CFL2 CHCHD2 CHD3 CHD8 CHIC2 CHL1 CHMP4B CHODL CHRDL1 CHST2 CHSY3 CIRBP CLCF1 CLDN11 CLEC18B CLGN CLIP1 CLMP CLVS1 CLYBL CNR1 CNRIP1 CNTLN CNTN6 COBLL1 COCH COL11A1 COL12A1 COL13A1 COL1A2 COL23A1 COL27A1 COL2A1 COL3A1 COL6A1 COL6A2 COL8A2 COLEC12 COLGALT2 COMMD6 COQ5 CORO1C COX5B COX6C CPD CPED1 CPLX2 CPNE8 CPT1A CPXM1 CRABP1 CRABP2 CRB1 CRB2 CREB5 CRLF1 CRLF3 CROCC CRYBA1 CSPG4 CSPG5 CSPP1 CTBP2 CTNNA2 CTSC CTSK CTSV CTTNBP2 CXCL12 CXCR4 CXXC4 CXXC5 CYP1B1 CYP26A1 CYP39A1 CYRIA CYTL1 DAAM1 DAB2 DACT1 DACT3 DAG1 DAZAP1 DBNDD1 DBNDD2 DBX1 DCAF15 DCBLD2 DCHS1 DCUN1D4 DDAH1 DDR2 DECR1 DENND11 DENND5B DGKB DIO3 DISP1 DISP3 DKK3 DLC1 DLL1 DLX1 DLX2 DMRT2 DNAJC1 DNAJC12 DOCK10 DOK4 DPCD DPPA4 DRAM1 DSE DSP DST DTNB DTNBP1 DTX3L DTX4 DUSP16 DUSP6 DUSP7 DYNLL2 EBF2 EBF4 ECE1 EDN3 EDNRA EDNRB EEPD1 EFEMP1 EFL1 EFNB3 EGF EIF4E3 ELAVL2 ELFN1 ELK3 ELL2 EMB EMID1 EMILIN1 EMILIN2 EML4 EML5 EML6 EMP1 EMX2 ENC1 ENPP2 ENPP4 ENTPD6 EOGT EPB41L2 EPB41L3 EPHA3 EPHA6 EPHB6 ERC2 ERG ESPL1 ETS1 ETS2 ETV4 ETV5 EVA1B EXO5 EXT1 EXTL2 EYA1 EYA4 F11R F2RL1 F2RL2 FABP7 FAM110B FAM131B FAM13B FAM171B FAM181A FAM181B FAM187A FAM20B FAP FAT3 FBLN2 FBN1 FBN3 FBXL15 FBXL19 FBXO32 FBXW7 FERMT2 FGD3 FGD4 FGF11 FGF14 FGF7 FGFBP3 FGFR2 FGFRL1 FGGY FHIP1A FHOD1 FKBP7 FLI1 FLNB FLNC FLRT2 FMNL3 FNDC5 FOLH1 FOXM1 FREM1 FRMD4B FRMD5 FRMD6 FRY FRZB FSCN1 FSD1L FZD10 FZR1 GABRA3 GAD1 GADD45G GALNT13 GALNT17 GAS2 GCFC2 GDF10 GDF7 GFPT1 GJA1 GLCE GLDC GLT8D2 GNAL GNAO1 GNG10 GOLM2 GPC4 GPC5 GPR157 GPR27 GPR39 GPRASP1 GPRC5B GPSM3 GREB1L GRIK2 GRIN2A GRK5 GTF2E2 GTF3C4 GUCY1A1 GUCY1A2 GXYLT1 GXYLT2 H2AC13 H2AC6 H2AZ2 H2BC13 H3C4 H4C3 HACE1 HAGHL HAND2 HAPLN1 HAS2 HCN1 HDAC7 HDAC9 HDC HES4 HES5 HES6 HGD HMCN1 HMG20B HMGA2 HNRNPUL1 HOMER2 HOXA11 HOXA9 HOXB4 HOXB5 HOXB6 HOXB7 HOXB8 HOXB9 HS3ST1 HS3ST3A1 HS3ST3B1 HSD17B8 HSPA12B HSPA1B HSPA4L HYCC1 ID4 IER2 IER3 IER5L IFI16 IGF1 IGSF3 IGSF9 IKBKE IL17RA IL17RD IL1RAP IL4R ILDR2 ILF3 INCENP INHBA INKA1 INKA2 INPP5F INSYN1 INTS3 ISG15 ISLR ISLR2 ISM1 ITGA1 ITGA4 ITGA5 ITGA9 ITGB8 ITM2A ITM2C ITPR1 ITPR3 ITSN1 JAG1 JAM2 JUND KANK2 KAT7 KAZALD1 KBTBD11 KBTBD8 KCNJ8 KCNMB2 KCNMB4 KCNS3 KCTD12 KCTD15 KDM2A KDM3A KDR KHDRBS2 KIF18B KIF21A KIF23 KIF26B KIF7 KIRREL3 KLF12 KLHDC8A KLHL13 KLHL29 KREMEN2 L3MBTL3 LAMB1 LAMC3 LAMTOR3 LAPTM4A LASP1 LBH LCOR LCP1 LCTL LDHA LDLRAD3 LDLRAP1 LEF1 LFNG LGALS1 LGALS3BP LGR4 LGR5 LHFPL6 LHX2 LHX8 LIN28B LINGO1 LITAF LMAN1 LMO3 LMX1B LPAR3 LPAR4 LRBA LRCH1 LRIG1 LRP11 LRP2 LRRC8B LRRC8C LRRN1 LRRTM2 LY6E LYPD1 LYPD6 MAB21L1 MAB21L2 MACIR MACROH2A2 MAL2 MAOA MAP1B MAPK11 MAPK12 MARVELD1 MBNL1 MCUB MDC1 MDFIC MDK MDN1 MECOM MED30 MEF2C MEGF6 MEOX2 MEX3D MFAP2 MGAT4A MIDEAS MKRN3 MLH3 MLLT3 MMAA MME MMP14 MMP15 MOB3B MPHOSPH9 MRPL14 MRPL21 MRPL33 MSX1 MSX2 MT-CO3 MT-ND3 MT1X MTA2 MTCL2 MTHFD1 MTRFR MTTP MTUS1 MTUS2 MXRA5 MXRA7 MYCL MYEF2 MYLIP MYO1E MYO5B MYO9B NACC2 NAP1L1 NAV3 NBEAL1 NBL1 NBPF8 NCALD NCAM2 NCSTN NDNF NDST3 NDUFC2 NDUFS4 NDUFS5 NEBL NECTIN3 NEDD4 NEDD8 NEDD9 NEFM NEK6 NELFCD NES NETO1 NEUROD4 NFATC1 NFIA NFYA NHLH1 NHSL1 NIBAN2 NID1 NIN NIPA1 NIPAL2 NKAIN1 NKAIN2 NKAIN4 NKD1 NOTCH2 NOVA2 NPAS2 NPC2 NPEPPS NQO1 NRARP NRCAM NRIP3 NRXN2 NRXN3 NTF3 NTN1 NTN4 NTRK2 NTRK3 NUAK1 NUAK2 NXPH2 OAF OBSCN OBSL1 OLFM2 OLIG3 OPCML OPTN OS9 OSBPL10 OSBPL6 OSMR OSR1 P2RX3 PABPC4L PABPC5 PAG1 PALD1 PALM2AKAP2 PALMD PALS1 PAPSS2 PARD3B PARM1 PARP14 PARP8 PARP9 PAX6 PC PCDH15 PCDH17 PCDH7 PCOLCE PCOLCE2 PCSK9 PDE1C PDE3A PDE5A PDGFD PDGFRB PDK1 PDLIM3 PDLIM4 PDLIM5 PDPN PDZRN4 PEAR1 PEG3 PELI1 PET100 PFDN5 PGCKA1 PGM2 PGM2L1 PGPEP1 PHC1 PHKB PHLDA3 PHLPP1 PIEZO1 PIK3AP1 PITX1 PKIA PKP2 PLA2G4A PLA2R1 PLAAT3 PLCB4 PLCH1 PLD5 PLEKHA2 PLEKHF2 PLEKHG1 PLK1 PLK2 PLOD2 PLOD3 PLP1 PLPP5 PLXNA4 PLXNB2 PMAIP1 PMEL PODXL POGLUT3 POLD1 POLR3G POLRMT POU3F2 POU3F4 PPA1 PPFIBP2 PPIC PPM1F PPM1L PPP1R17 PPP1R3C PPP1R9B PPP2R2B PRCP PRDM13 PRDM8 PREX2 PRKAG2 PRKAR1B PRKDC PRODH PROX1 PRPF8 PRRT4 PRRX2 PRSS35 PRTG PSAP PSD4 PSEN1 PTBP1 PTBP3 PTCH1 PTGIS PTGS1 PTPN14 PTPN2 PTPN5 PXDN PYGB RAB11FIP4 RAB31 RAB3IL1 RAI1 RAPGEF2 RAPGEF3 RAPGEF4 RARG RARRES2 RASAL2 RASD1 RASSF3 RBFOX1 RBFOX2 RBM24 RBMS1 RCAN3 RCBTB2 RCN1 RDH10 REEP2 REEP3 REEP5 RFLNA RFTN2 RFX3 RGCC RGMA RGMB RGS16 RGS2 RGS4 RHBDL3 RHOBTB2 RHOBTB3 RIMKLA RIMS3 RIOK3 RND1 RNF130 RNF19A RNLS ROR2 RPL37A RPL38 RPP25L RPS27L RPS4Y1 RPS6KL1 RRAGD RRBP1 RSPO3 RTL1 RTN1 RTN3 RUNX1T1 RUSC2 RYR3 S100A16 S1PR1 S1PR2 SALL1 SALL4 SAMD5 SBNO2 SCD5 SCHIP1 SCML4 SCN3B SCPEP1 SCRN1 SCUBE1 SCUBE2 SDC1 SEC16A SEC24D SEC62 SELENOT SEMA3A SEMA5A SERGEF SERINC1 SERPINB9 SERPINF1 SERTAD4 SESN1 SETD6 SGCD SGMS2 SGSM2 SH2D3C SH3BGRL2 SH3BP1 SH3BP2 SH3BP4 SH3BP5 SH3GL2 SH3GL3 SH3PXD2A SH3RF1 SHB SHISA2 SHISA3 SHISAL1 SHOX2 SIAE SIPA1 SIX1 SIX4 SLC11A2 SLC17A8 SLC18A1 SLC1A2 SLC22A5 SLC25A26 SLC26A6 SLC27A3 SLC44A1 SLC44A5 SLC47A1 SLC50A1 SLC7A8 SLC8A3 SLF1 SLFN12 SLFN5 SLITRK6 SMAD6 SMAD9 SMOC1 SMTN SNAI1 SNAI2 SNAP25 SNAPIN SNCAIP SNCG SNN SNRPA SNRPN SNX14 SNX18 SNX25 SORBS1 SORBS2 SORT1 SOSTDC1 SOX21 SOX3 SOX9 SP9 SPAG16 SPAG5 SPAG9 SPATA20 SPATS2L SPEG SPHK1 SPIN1 SPIRE1 SPMIP5 SPOCK1 SPOCK3 SPP1 SPR SPRED2 SPRY2 SPRY4 SPX SRGAP3 SRI SSC4D SSPN SSTR2 SSX2IP ST18 ST3GAL4 ST6GAL1 ST6GAL2 ST6GALNAC3 STAR STARD8 STAT6 STC1 STK11IP STK17A STK32B STMN2 STRA6 SUGP1 SULF1 SULF2 SUSD1 SUSD6 SVEP1 SVIL SYBU SYNDIG1 SYNPO SYNPO2 SYT1 SYT11 SYT13 SYT14 SYT6 SYTL4 TAC1 TACR1 TAFA5 TASOR TBC1D1 TBC1D10C TBC1D16 TBC1D4 TBX15 TBX18 TBX2 TBX4 TCEAL5 TCEAL7 TCF4 TCIM TCOF1 TENM3 TENT5B TES TFAP2A TFAP2B TFRC TGFBR1 TGFBR2 TGFBR3 TGIF1 THBS1 THSD4 THSD7A TIAM2 TICRR TIFA TIMP3 TJP2 TLE1 TLK1 TLN1 TLN2 TLNRD1 TMBIM1 TMC6 TMEM106C TMEM119 TMEM131L TMEM132A TMEM132B TMEM132C TMEM132D TMEM167B TMEM170B TMEM200B TMEM204 TMEM214 TMEM256 TMEM47 TMEM54 TMEM59L TMEM62 TMEM64 TMEM9B TMSB4X TNFAIP2 TNFAIP6 TNFAIP8 TNFRSF10D TNFRSF19 TNFRSF1A TNRC18 TNS1 TNS2 TNS3 TOX3 TPBG TPD52 TPD52L1 TRAF5 TRAK1 TRDMT1 TRIM24 TRIM36 TRIO TRIT1 TRMT1 TRNP1 TRPS1 TSEN15 TSPAN12 TSPAN18 TSPAN33 TSPAN5 TSTD1 TUBB2B TWIST1 TYK2 UBASH3B UBE2L6 UBE2Q2 UBE2QL1 UBL3 UNC13B UNC5B UNC5C UNKL UPF1 UPP1 UQCR10 UQCR11 USP21 USP9X VASH1 VASN VCAM1 VCAN VEGFD VEPH1 VGLL3 VMP1 VPS13C VPS37B VSNL1 VXN WARS2 WASF2 WASF3 WDR47 WDR91 WIPF1 WNT7A WRNIP1 WWC1 XPNPEP1 XPR1 YAP1 YIPF5 ZBTB18 ZBTB38 ZBTB42 ZC3H12C ZC3HAV1 ZC3HAV1L ZDBF2 ZDHHC15 ZDHHC2 ZDHHC4 ZEB2 ZFP62 ZFP64 ZFY ZIC3 ZKSCAN7 ZMAT4 ZMYND8 ZNF132 ZNF134 ZNF177 ZNF215 ZNF248 ZNF253 ZNF37A ZNF428 ZNF439 ZNF444 ZNF518B ZNF521 ZNF579 ZNF667 ZNF710 ZNF717 ZNF726 ZNF736 ZNF783 ZNF785 ZSCAN16
Column: 13229_2020_355_MOESM18_ESM.xlsx-Supplemental_Table_5-iPSC_NPCs_CHD8_-_NPC

Genes (272): ABCA1 ABCB4 ABCC3 ABHD3 ACSL6 ACTL8 ADAMTS10 ADAMTS17 ADAMTSL1 ADH4 AGBL2 AGTPBP1 ALDH1L1 ALPK3 ANO7 ANPEP APOL5 ARHGAP10 ARHGAP26 ARHGEF16 ARHGEF28 ARMC3 ATOSB ATP7B BBS5 BBS9 BEND6 BHLHE40 BLCAP BMP10 BRAP BTBD8 C1orf159 C1orf52 CACNG6 CAMK2B CAMSAP2 CAPG CCDC144A CCDC149 CCDC32 CCDC88A CD101 CDH6 CDYL CEACAM19 CEP170B CEP70 CEP85L CFAP54 CHD3 CHEK2 CHRNB1 CLDN11 CLGN CNKSR1 CNNM1 CNNM2 COL11A2 COL5A3 COLGALT2 CORO1B CRISPLD2 CTH CYB5R1 DDX59 DENND3 DENND6A DEPDC7 DGKZ DMTN DNAH8 DNAJB8 DPP6 ECM1 EFCAB3 EFHC2 EFHD1 ELAVL4 EPN3 ERP27 F2RL1 FAM181A FBXL15 FBXO32 FCGR3A FCHO2 FEM1A FGFR3 FHAD1 FJX1 FMC1 FOLR2 FOXO6 FURIN FUT1 FZD5 GABRR1 GAK GALC GALNT3 GATM GIMAP1 GORASP1 GPAT3 GPATCH2 GRIA4 GRK2 GRK4 H2AC11 H2BC5 HECA HECTD2 HLA-DPA1 HLCS HOXD13 HS6ST1 IFI35 IKBKE IL15 IL23R INPP5A ITGA2B JHY JPH2 KCNA10 KCTD12 KDM1B KLHL32 LAMA3 LHX6 LMOD1 LOXL4 LPAR1 LRRC56 LUM MAB21L3 MAOB MAP2K5 MAPK13 MBP MED22 MPP7 MPZL3 MYO3B MYT1L NCKIPSD NDRG4 NECAB2 NELL2 NOG NOSIP NOTUM NPY NRG2 NRXN2 NSD1 NTRK2 NYNRIN OLFML2B OR5C1 OR5M3 PAMR1 PATJ PCDH19 PDE3B PDE6A PDE6B PEMT PEX11A PHLDB2 PI4KA PIK3AP1 PLA2G4B PLAC8 PLBD1 PLCH2 PLEKHA5 PLEKHF2 PLPP7 PNPLA7 PPFIBP2 PPP2R2B PRKCH PROM2 PRSS16 PTPN21 PTPRC PTPRE PTPRO PTPRU QPCT QPRT RAB40B RADX RASEF RASSF1 RFTN1 RMND1 RNF112 RNF152 RP9 SCN3B SDSL SEC16B SH2D3A SHF SHISAL1 SIGLEC10 SIX1 SLC10A7 SLC25A16 SLC25A42 SLC38A3 SLC39A8 SLC40A1 SLC52A1 SLC60A2 SNX16 SOWAHC SOX17 SPDYE6 SPIN2A SPRYD7 STK4 SYDE2 SYNGAP1 SYTL2 TAMALIN TBC1D30 TBC1D32 TBL1Y TCF4 TF TFAP2C TGIF1 THBS1 THBS4 THEMIS2 TIGD2 TLR3 TMCO4 TMEM132D TMEM132E TMEM134 TMEM17 TMEM218 TOX TSPAN12 TSPAN9 UAP1L1 UBL3 UNC79 VHL VIPR1 VPS25 WDR88 WNT5A XKR9 ZFPM1 ZMAT1 ZMAT3 ZMYM5 ZNF133 ZNF208 ZNF385D ZNF443 ZNF471 ZNF599 ZNF611 ZNF619 ZNF677
Column: 13229_2020_355_MOESM18_ESM.xlsx-Supplemental_Table_5-iPSC_NPCs_TCF4

Genes (677): ABCA1 ABHD6 ACSS3 ACTB ADAM11 ADAM12 ADAMTS10 ADAMTS14 ADAMTSL4 ADGRL3 ADI1 AGPAT5 AGT AHNAK AIF1L AK3 AKAP6 ALDH9A1 ALDOC ALK ALYREF AMOTL2 ANKRD27 ANKRD52 ANXA1 AP1S1 AP5B1 APCDD1 APOE AR ARHGEF26 ARHGEF6 ARIH1 ARL6IP1 ARRDC4 ASF1B ASNS ASS1 ATAD2 ATP1B2 ATP2B2 ATP6V0C ATP6V0D1 ATP6V0E2 AXL B3GLCT BAG1 BBC3 BCAN BCAR3 BCL2L1 BCL3 BCL6 BEX1 BEX2 BHLHE40 BLID BMERB1 BMP7 BMPR1B BRMS1L BRPF3 BTG2 BTN3A2 C14orf132 C1QTNF1 C6orf15 CA2 CA9 CACNG4 CAMK2A CAP2 CAPG CAPN2 CAPRIN2 CARHSP1 CASP1 CASP2 CAV1 CAVIN1 CBX2 CCBE1 CCDC136 CCDC80 CCL2 CCN1 CCN2 CCNB1IP1 CCNJL CD109 CD34 CD55 CD59 CDC25A CDC42SE1 CDC6 CDH15 CDH5 CDH6 CDK18 CDK2AP2 CDK6 CDKN2C CDT1 CEP70 CFAP126 CFAP69 CFI CFL1 CHAF1A CHD3 CHGB CHMP6 CHRDL1 CHRNB1 CITED2 CLCN7 CLPTM1 CLSPN CLYBL CNN2 CNN3 COG6 COL18A1 COL2A1 COL4A6 COL5A3 COL6A2 COL7A1 COL8A1 COMMD4 COPS3 CORO2B COTL1 CPNE7 CRB2 CRELD1 CRISPLD1 CRYL1 CSRP1 CSRP2 CTCF CTDSPL CTNNB1 CTNND2 CTSB CTSF CUEDC1 DBI DCAF4 DCC DCLK1 DDAH1 DDIT4 DDX3X DGKG DHCR24 DKK1 DKK3 DLL1 DLL4 DMTN DNAI4 DNAJA1 DNAJB12 DNAJB8 DNAJC12 DNAJC3 DNAJC6 DNMT1 DOCK10 DOCK6 DOK5 DOK7 DPF3 DPH5 DPP6 DPYSL5 DRAXIN DRC8 DSEL DTX4 DUSP16 DUSP23 DUT DYNLL2 E2F1 E2F2 E2F3 E2F8 EDA2R EFNB2 EGR1 EHMT1 ELOA ELOVL2 EMILIN1 EML2 EMP1 EPHA3 ESRRB FABP7 FAH FAM107A FAM111B FAM124A FAM131B FAM167A FAM181A FAM222A FAM8A1 FANK1 FBLIM1 FBXO44 FBXO45 FCHO1 FGD3 FLNB FOXP4 FRMPD3 FTH1 GABARAPL1 GALNT12 GALNT18 GAP43 GAS1 GAS6 GAS7 GATA2 GBA1 GBE1 GBX2 GDF15 GFAP GFPT2 GINS3 GLP1R GM2A GMNN GPC4 GPR12 GPR157 GPR158 GPR37L1 GPX3 GRAMD1C GRAMD2B GREB1L GRID2 GTF3C6 HAS2 HAUS8 HBQ1 HDAC5 HEXIM1 HLTF HMGB2 HMGCS1 HMGN2 HNRNPAB HNRNPM HOMER3 HOXB6 HRH1 HSPA1B HSPA5 ICAM5 ID1 ID2 IDH1 IER3 IER5L IFITM2 IGFBP5 IGSF9 IL11 IL13RA1 IL27RA ILDR2 ING3 INSIG1 INTS10 INTS7 IRAK2 IRF7 ITGA3 ITGA5 ITGB4 ITGB5 ITM2C JPH2 JUNB KANK2 KAZALD1 KCNIP1 KCNJ16 KDM5B KDM6B KDR KEAP1 KIAA1671 KIF11 KIF26A KIF5A KLF6 KLF9 KRT18 KRT80 LANCL2 LARGE1 LASP1 LCA5 LDB2 LDLRAD3 LHFPL6 LHX2 LIMCH1 LIPG LITAF LMF2 LMNB1 LONRF1 LONRF2 LPAR1 LPAR3 LPCAT2 LPCAT4 LRIG1 LRP4 LRRC58 LRRCC1 LRRN1 LSM14B LSP1 LTA4H LTBP4 LYPD1 MAGI1 MAN1C1 MAP3K5 MAP3K7CL MAPK11 MAPRE1 MAST1 MCM10 MCM2 MCM3 MCM5 MCM6 MCOLN2 MEGF9 MEPCE MEST MFSD2A MICAL2 MIMS2 MKNK2 MLC1 MLF1 MMP2 MMP28 MPC1 MSH2 MT-ND1 MT-ND5 MT-ND6 MT1F MT1G MT1X MT2A MTTP MVD MXI1 MYBL2 MYC MYH14 MYO1C MYO5C MYORG N4BP3 NACC2 NAMPT NAPA NBEA NCAM1 NCAN NCAPH NCAPH2 NCOA5 NDE1 NEDD9 NEK6 NETO2 NEUROD1 NFIC NFYC NGEF NGFR NHLH1 NHSL2 NID1 NKD2 NOP58 NOS1AP NOVA1 NPTX2 NPY2R NRN1 NTSR1 NUAK2 NUMB NUP210 OGDHL ONECUT2 OPRD1 ORC1 ORC6 OS9 P3H2 P4HB PANX1 PAQR3 PCBP1 PCCA PCDH10 PCDH9 PCDHGA2 PCNA PDE2A PDE4B PDIA6 PDLIM2 PDLIM3 PDLIM5 PDZRN3 PEG10 PEX6 PGCKA1 PGGHG PGP PGPEP1 PHLDA2 PHLPP1 PIMREG PIR PKMYT1 PLCG2 PLCH1 PLP1 PLPP2 PLPP3 PLS1 PLXNA2 PLXNA4 PMEPA1 PMF1 PNISR PNMA1 POLE3 POLR2A POU5F1 PPARG PPDPF PPFIA3 PPFIA4 PPP1CA PPP1R14C PPP1R15A PPP4R1 PREX1 PRKCA PROS1 PRTFDC1 PSMC1 PSPC1 PTBP1 PTPRF PTX3 PXDN R3HCC1 RAB11B RAB27B RAB29 RAB35 RAB39A RABIF RASSF2 RAVER1 RBM38 RBP1 RBPMS2 RCN3 REV3L RFLNB RFWD3 RGS6 RHBDD1 RHOG RING1 RINL RIPK1 RIPOR2 RLBP1 RMI1 RND3 RNF38 RORB RRM2 RRP36 RSAD1 RTL8B RTP5 S100B SACK1G SALL3 SATB2 SC5D SCG2 SCRG1 SDC1 SDC2 SEC11C SEMA7A SERPINE2 SERPINF1 SEZ6 SF3A2 SGPP2 SH2B3 SH3PXD2A SHCBP1 SHISAL1 SIPA1L2 SIRPA SIX4 SKI SLAIN1 SLC13A5 SLC15A2 SLC18B1 SLC25A27 SLC2A1 SLC2A12 SLC2A4 SLC33A2 SLC35B2 SLC35F1 SLC38A3 SLC39A10 SLC39A8 SLC43A1 SLC43A2 SLC43A3 SLC45A3 SLC4A4 SLC67A1 SLC6A15 SLITRK5 SMAD6 SMC3 SMIM3 SMOC1 SMYD3 SNAI1 SNN SNX7 SOCS3 SOHLH2 SORBS3 SOX1 SOX9 SP2 SPATS2L SPP1 SPRY4 SPSB4 SQLE SRM SRPX ST6GAL1 ST6GALNAC3 STAC STEAP3 SUCO SYNGR3 TAF1A TAF4B TAF5L TAPBP TARBP2 TAX1BP1 TCIM TENM2 TENT5B TESMIN TFAP2C TFDP1 TGFB2 TGFBI THBS2 THOC6 THSD1 TIMP2 TIMP4 TK1 TMC6 TMED8 TMEM179 TMEM47 TMEM86A TNFAIP2 TNFRSF10D TOP1 TOX TP53I11 TPCN1 TPD52L1 TRAM2 TRAPPC6A TRIM24 TRIM28 TRIM47 TRPV1 TSPAN3 TTYH2 TTYH3 TUBB2A TUBB4B TUFT1 TXNIP TYMS UBE2E2 UCP2 UGT8 UNC13A UNC80 USP1 USP45 UTP14A UXS1 VAT1 VAV3 VCAN VEGFA VGF VGLL4 VIPR1 VOPP1 VPS4B VWA5A WDR62 WDR76 WHRN WNT7B WSCD1 WWC1 XXYLT1 YJU2 YWHAH ZBTB2 ZC3H7A ZDHHC9 ZFP14 ZNF100 ZNF354C ZNF367 ZNF492 ZNF518B ZNF528 ZNF571 ZNF667 ZNF681 ZNF692 ZNF808 ZNF83 ZSCAN18 ZWINT
Column: 13229_2020_355_MOESM18_ESM.xlsx-Supplemental_Table_5-iPSC_NPCs_EHMT1

Genes (518): ABCB10 ACOT7 ACTL6A ADGRG1 ADI1 AGT AKAP12 ALYREF AMD1 ANKRD11 ANLN ANXA1 ANXA2 ANXA5 APOBEC3B ARF6 ARGLU1 ARHGAP11A ARHGAP29 ARL6IP1 ARRDC4 ASCL1 ASF1B ASNS ASPM ASS1 ATAD2 ATAD5 ATG5 ATP1B2 AURKA AURKB BAG3 BCAM BCL6 BEX1 BIRC5 BLM BRI3BP BST2 BUB1 BUB3 BZW1 C18orf54 CACNA1H CACNG5 CACNG8 CACYBP CALCOCO1 CALM1 CALR CASP8AP2 CBFB CBX2 CCDC80 CCNA2 CCNB1 CCNB1IP1 CCNB2 CCND3 CCNE1 CCNF CCP110 CCSAP CCT2 CDC20 CDC25A CDC45 CDC6 CDC7 CDCA2 CDCA4 CDCA5 CDCA8 CDK1 CENPE CENPI CENPK CENPM CENPW CENPX CEP55 CFI CHAF1A CHEK2 CHL1 CHORDC1 CHTF18 CISD2 CKAP2 CKAP2L CKS2 CLIP3 COL6A1 COL6A2 COMMD4 COPS3 COQ2 CPAP CRYL1 CSE1L CSF1 CSRP1 CSRP2 CTCF CTNNB1 CTSB CTSV CYB5B CYCS DBF4B DBI DCLK2 DDIT4 DEK DEPDC1 DEPDC1B DHCR7 DHFR DHX9 DIAPH3 DIP2B DLGAP5 DLL1 DNAJA1 DNAJC8 DNTTIP2 DOCK6 DSN1 DTL DTYMK DUT DYNLL1 E2F1 E2F7 E2F8 EBF4 ECT2 EDNRB EEF1A2 EFNA1 EGR1 EIF1AX EIF4A3 EIF4B EIF4EBP2 EIF5A ELMOD1 ELOA ELOC EMID1 EMILIN1 ENY2 ERBB3 ERH ESCO2 ESPL1 ETF1 EXO1 EXOSC9 EZH2 EZR F3 FAM111B FANCD2 FANCG FANCI FCHO1 FDFT1 FDPS FIRRM FKBP3 FUS FXYD5 GAA GBA1 GFAP GGH GINS1 GINS3 GJA1 GMNN GNG11 GNG7 GOLGA8A GRWD1 GTF3C6 GTSE1 H2AX H2AZ1 HASPIN HAT1 HAUS8 HDAC5 HEG1 HES5 HEY1 HEY2 HJURP HLA-B HLA-E HMGB1 HMGB2 HMGCR HMGCS1 HMGN2 HMMR HNRNPA2B1 HNRNPA3 HNRNPAB HNRNPD HNRNPF HNRNPL HNRNPM HNRNPR HNRNPU HSP90AA1 HSPA5 HSPH1 ICAM5 ID1 ID4 IDI1 IFITM3 IGBP1 ILF2 INAFM1 INCENP INSIG1 INTS3 IQGAP3 ITGB4 ITPK1 KAT2A KAT7 KCNJ10 KCNJ2 KEAP1 KIF11 KIF14 KIF15 KIF18A KIF18B KIF20A KIF20B KIF22 KIF23 KIF3B KIF4A KIFBP KIFC1 KNSTRN KNTC1 LDHA LGALS3 LHFPL2 LHFPL6 LIG1 LMNA LMNB1 LPCAT4 LRRC59 LSM4 LSM5 LTBP4 MAD2L1 MAGOHB MAN1C1 MAPK11 MARCKSL1 MBD5 MCM10 MCM2 MCM3 MCM4 MCM6 MCM7 MCMBP MDC1 MELK MFSD2A MIS18BP1 MKI67 MMP2 MND1 MORF4L2 MPHOSPH6 MRC2 MRM2 MRPL18 MSH2 MSMO1 MT-CYB MTFR2 MVD MYBL2 MYO5C MZT1 NAA50 NASP NCAN NCAPG NCAPG2 NCAPH NCAPH2 NDC1 NDC80 NDOR1 NEIL3 NETO2 NFATC4 NIF3L1 NLRP1 NOL11 NOP10 NOP53 NOS2 NUDC NUDT15 NUDT21 NUP107 NUP153 NUP35 NUP50 NUP58 NUP85 NUPR1 NUS1 NUSAP1 OBI1 ODC1 ORC1 ORC6 OXCT1 PAICS PANX1 PAQR6 PARP2 PBK PCBP1 PCNA PDIA4 PEG10 PEX6 PFN1 PGAM1 PGGHG PGP PHF5A PIF1 PIMREG PITHD1 PKMYT1 PLEKHB1 PLK4 PLP1 PLPP2 POC1A POLA1 POLA2 POLD1 POLE3 POLQ POLR2D POP7 PPIA PPM1G PPP4R1 PRC1 PRDX1 PRIM2 PRKCG PSMA4 PSMC3 PSMD1 PSMD14 PTGES3 PTP4A3 PTTG1 RACGAP1 RAD18 RAD51 RAD51AP1 RAN RANBP1 RANGAP1 RBBP8 RBP1 RECQL4 RFC3 RFC5 RFWD3 RMI1 RMI2 RNASEH2A RNF168 RPA1 RPA2 RPE65 RRM1 RRM2 RRP36 RTKN2 RUNX3 SACK1D SAE1 SCARA3 SDC1 SDC2 SERPINE1 SERPINF1 SGO2 SHCBP1 SHROOM2 SIVA1 SKA1 SKA3 SKP2 SLBP SLC20A1 SLC27A1 SLC67A1 SMAD9 SMC2 SMC3 SMC4 SNRNP40 SNRPC SNRPD1 SNRPF SNRPG SOX4 SPC24 SPC25 SPDL1 SQLE SRSF2 SRSF7 SSBP1 STIL STIP1 STMN1 SUMO1 SUPT16H TAF15 TEDC2 TEX30 TFAM TFDP1 TFPI2 TFRC TGFBR1 THSD1 TIGAR TIMCC TIMELESS TIMM17A TIMM21 TK1 TLE2 TMA7 TMEM106C TMEM59L TMPO TMSB4X TMX1 TOMM40 TONSL TOP1MT TOP2A TPM3 TPPP3 TPX2 TRA2B TRMT6 TROAP TSC22D4 TSPAN13 TTK TUBA1B TUBB TUBB4B TUBB6 TUBG1 TXNIP TYMS UBE2C UBE2L3 UBE2N UBE2T UBE2V2 UMPS UNG USP1 USP14 USP6NL UTP20 VAV3 VDAC3 VGF VOPP1 WBP11 WDR1 WDR62 WDR76 WSB1 XRCC2 XRCC6 YWHAG YWHAH YWHAQ ZCCHC17 ZNF326 ZNF343 ZNF367 ZNF460 ZWILCH ZWINT
Column: 13229_2020_355_MOESM18_ESM.xlsx-Supplemental_Table_5-hNSCs_MBD5

Paper: PMC7304190 (part 1 of 4)
